Paper: PMC10916130
Source: Rummagene, which extracts columns of genes from supplementary tables. Genes are given as human symbols even where the study used another organism, and not in the table's order.

Column: 13287_2024_Article_3677.nxml-Table_1-gene
Genes (13): CCL2, CCL5, CD74, CXCL10, CXCL11, CXCL8, CXCL9, ICAM1, IDO1, IL1RN, LGALS1, PDCD1LG2, TNFAIP6

Column: 13287_2024_3677_MOESM1_ESM.docx-1-Supplementary_Table_2_Top_10_immunomodulation-associated_DEGs
Genes (9): CCL5, CD74, CXCL10, CXCL11, CXCL9, HLA-DQA1, HLA-DRA, HLA-DRB1, HLA-DRB5

Column: 13287_2024_3677_MOESM1_ESM.docx-1-Supplementary_Table_2_Top_10_immunomodulation-associated_DEGs_3
Genes (10): ACKR3, APLN, CCL28, HLA-DRA, IL1A, PIK3R3, PIK3R5, PRG2, PTGS2, TLR3

Column: 13287_2024_3677_MOESM1_ESM.docx-1-Supplementary_Table_2_Top_10_immunomodulation-associated_DEGs_6
Genes (10): BMP2, BMP6, JCHAIN, LIF, NFILZ, PRG4, PTGS2, PTX3, THBS1, TNFSF11

Column: 13287_2024_3677_MOESM1_ESM.docx-3-Supplementary_Table_4_shared_DEGs_pro-inflammatory_and_hypoxic_primed_MSCs
Genes (25): ACSL5, ADH1B, ADRA2A, ANGPT2, APOB, APOE, APOL1, APOL3, ARMCX5-GPRASP2, ASPN, BDKRB1, BST2, CD74, CFB, CFI, CHI3L1, CIITA, CLCA2, CLDN1, COL14A1, COL21A1, COXFA4L3, CXCL1, CXCL12, PRMT2IP

Column: 13287_2024_3677_MOESM1_ESM.docx-3-Supplementary_Table_4_shared_DEGs_pro-inflammatory_and_hypoxic_primed_MSCs_1
Genes (25): CXCL2, CXCL6, DDIT4, DDIT4L, EFHC2, EGR3, EPSTI1, ESM1, ETV7, FGF7, FMO2, FMO3, GJD3, GPR88, H1-0, H4C14, HDAC9, HERC6, HHIP, HLA-DRA, IBSP, ICAM1, ICAM5, IFI35, IFI44L

Column: 13287_2024_3677_MOESM1_ESM.docx-3-Supplementary_Table_4_shared_DEGs_pro-inflammatory_and_hypoxic_primed_MSCs_2
Genes (25): IFIH1, IFIT2, IL11, IL15RA, JCHAIN, KCND2, KCNK15, LRP4, MAF, MGLL, MGP, MX2, NCKAP5, NPIPB13, NTN1, OAS2, OASL, OGN, OMD, OSCAR, PDE1A, PDE2A, PDE5A, PDGFD, PDGFRL

Column: 13287_2024_3677_MOESM1_ESM.docx-3-Supplementary_Table_4_shared_DEGs_pro-inflammatory_and_hypoxic_primed_MSCs_3
Genes (25): PLCL1, PLD6, PPL, PRSS35, PSMB9, PWWP2B, QPCT, RCOR2, REPS2, RIPOR3, RPP25, RTN4RL1, SELENOP, SEMA6B, SEMA6D, SERPINB2, SFRP4, SLC15A3, SLC40A1, SLC44A3, SMAD9, SNED1, ST8SIA2, STAT1, STC2

Column: 13287_2024_3677_MOESM1_ESM.docx-3-Supplementary_Table_4_shared_DEGs_pro-inflammatory_and_hypoxic_primed_MSCs_4
Genes (11): SULF2, SYTL3, TENM2, TMEM150C, TNFSF13B, TP63, TRIM14, TSPAN11, WARS1, XAF1, ZCCHC2

Column: 13287_2024_3677_MOESM1_ESM.docx-4-Supplementary_Table_5_shared_DEGs_pro-inflammatory_and_3D_culture_primed_MSCs
Genes (13): ADH1B, ADRA2A, AMIGO2, ANKRD1, APCDD1, APOB, APOE, APOL1, ASPN, BDKRB1, CFI, CHI3L1, COXFA4L3

Column: 13287_2024_3677_MOESM1_ESM.docx-4-Supplementary_Table_5_shared_DEGs_pro-inflammatory_and_3D_culture_primed_MSCs_1
Genes (13): CMPK2, CTAGE4, CXCL6, DCLK1, DDIT4L, DLX2, FGF7, FMO2, FMO3, GDF15, GPC4, HLA-DRB1, ICAM5

Column: 13287_2024_3677_MOESM1_ESM.docx-4-Supplementary_Table_5_shared_DEGs_pro-inflammatory_and_3D_culture_primed_MSCs_2
Genes (13): IL11, IL1B, IL4I1, IL6, JCHAIN, KCND2, KCNK15, LEPR, LIF, MGP, NDNF, NPIPB13, NPR3

Column: 13287_2024_3677_MOESM1_ESM.docx-4-Supplementary_Table_5_shared_DEGs_pro-inflammatory_and_3D_culture_primed_MSCs_3
Genes (13): CIMAP1B, NTN1, OAS1, OGN, OMD, PDCD1LG2, PDE2A, PDE5A, PLCL1, QRICH2, RGS4, RPP25, RSAD2

Column: 13287_2024_3677_MOESM1_ESM.docx-4-Supplementary_Table_5_shared_DEGs_pro-inflammatory_and_3D_culture_primed_MSCs_4
Genes (12): SELENOP, SEMA6B, SERPINB2, SFRP4, SLC40A1, SYTL2, SYTL3, TENM2, TFPI2, TMEM132A, TSPAN11, TYMP

Column: 13287_2024_3677_MOESM1_ESM.docx-5-Supplementary_Table_6_shared_DEGs_hypoxic_and_3D_culture_primed_MSCs
Genes (48): ABAT, ADCY8, ADGRG1, ADH1B, ADM, ADRA2A, AKAP5, ALPK2, ANGPT1, ANGPTL4, APOB, APOE, APOL1, ARNT2, ARRDC2, ARRDC4, ASGR1, ASPN, ATP6V0D2, B3GALT2, B4GALNT2, BAIAP2L1, BCL11B, BCL2L11, BDKRB1, BMP2, C11orf87, C12orf56, C1orf115, C1orf198, CA9, CAMK2N1, CAPS, CASP1, CCN2, CD200, CDKN2B, CEMIP, CFAP96, CFI, CH25H, CHI3L1, CHL1, CLK1, CMKLR1, COL24A1, COXFA4L3, CPA4

Column: 13287_2024_3677_MOESM1_ESM.docx-5-Supplementary_Table_6_shared_DEGs_hypoxic_and_3D_culture_primed_MSCs_1
Genes (41): CPE, CRLF1, CTXN1, CXCL6, CYGB, DAAM2, DAPK1, DCHS1, DDIT3, DDIT4L, DMD, DSG2, E2F7, ECM2, EFEMP1, ENPP5, ERMN, ESCO2, ETV4, FCGBP, FER1L6, FGD4, FGF7, FHIP1A, FILIP1L, FKBP5, FMO2, FMO3, FMO4, FOXQ1, FRY, FZD5, FZD8, GALNT18, GBP1, GDF5, GDF6, GEM, GFRA1, GOLGA8T, GPR35

Column: 13287_2024_3677_MOESM1_ESM.docx-5-Supplementary_Table_6_shared_DEGs_hypoxic_and_3D_culture_primed_MSCs_2
Genes (48): GPR68, GRAMD2B, GREB1, GRIA3, GYG2, H2AC18, H2AC19, H2BC4, HAPLN1, HIC2, HMOX1, HS3ST2, HSF4, ICAM5, IER3, IGFBP5, IL11, INSYN2A, ITGA2, JAM2, JCHAIN, KCNC3, KCND2, KCNK15, KCNK2, KCNS1, KCTD4, KDM7A, KIRREL3, KLRD1, KRT19, KRTAP1-1, KSR1, KY, LACC1, LEF1, LMOD1, LOX, LRRC66, LSAMP, MALL, MARCHF4, MCHR1, MCM10, MEGF6, MEOX2, MGP, MYBL1

Column: 13287_2024_3677_MOESM1_ESM.docx-5-Supplementary_Table_6_shared_DEGs_hypoxic_and_3D_culture_primed_MSCs_3
Genes (48): NEDD9, NEXN, NGFR, NKAIN1, NLGN1, NLRP10, NMB, NOTCH3, NPAS1, NPIPB13, NPTX1, NR4A2, NR4A3, NTN1, NUAK2, OGN, OMD, OSGIN1, P2RY11, PCSK1, PDE2A, PDE4C, PDE5A, PGF, PHLDA1, PLAAT4, PLCL1, PLEKHG4B, PLIN2, PLPP2, PODN, PPFIA3, PSAT1, PTGES, PTGS2, PTPRN, PTPRQ, RANBP3L, RASEF, RCAN2, RIMS1, RNF144A, ROS1, RPP25, SCRG1, SELENOP, SEMA6B, SERPINB2

Column: 13287_2024_3677_MOESM1_ESM.docx-5-Supplementary_Table_6_shared_DEGs_hypoxic_and_3D_culture_primed_MSCs_4
Genes (45): SERPINE1, SFRP4, SGMS2, SHC3, SLC16A6, SLC17A7, SLC22A23, SLC22A3, SLC23A3, SLC37A2, SLC40A1, SLC46A3, SLC5A3, SLC6A15, SLC7A14, SMCO4, SMIM43, STXBP6, SYNPO2, SYT7, SYTL3, TC2N, TENM2, TENT5B, TGFB3, THBD, THBS1, TICRR, TLL1, TLR3, TM4SF19, TMEM240, TMEM26, TNFAIP6, TNFRSF11B, TPBGL, TPD52L1, TRIM9, TSPAN11, UAP1L1, VLDLR, VSTM4, WNK4, WNT7B, ZNF423

Column: 13287_2024_3677_MOESM1_ESM.docx-6-Supplementary_Table_7_shared_DEGs_pro-inflammatory_and_hypoxic_and_3D_culture_primed_MSCs
Genes (8): ADH1B, ADRA2A, APOB, APOE, APOL1, ASPN, BDKRB1, COXFA4L3

Column: 13287_2024_3677_MOESM1_ESM.docx-6-Supplementary_Table_7_shared_DEGs_pro-inflammatory_and_hypoxic_and_3D_culture_primed_MSCs_1
Genes (8): CFI, CHI3L1, CXCL6, DDIT4L, FGF7, FMO2, FMO3, ICAM5

Column: 13287_2024_3677_MOESM1_ESM.docx-6-Supplementary_Table_7_shared_DEGs_pro-inflammatory_and_hypoxic_and_3D_culture_primed_MSCs_2
Genes (8): IL11, JCHAIN, KCND2, KCNK15, MGP, NPIPB13, NTN1, OGN

Column: 13287_2024_3677_MOESM1_ESM.docx-6-Supplementary_Table_7_shared_DEGs_pro-inflammatory_and_hypoxic_and_3D_culture_primed_MSCs_3
Genes (8): OMD, PDE2A, PDE5A, PLCL1, RPP25, SELENOP, SEMA6B, SERPINB2

Column: 13287_2024_3677_MOESM1_ESM.docx-6-Supplementary_Table_7_shared_DEGs_pro-inflammatory_and_hypoxic_and_3D_culture_primed_MSCs_4
Genes (5): SFRP4, SLC40A1, SYTL3, TENM2, TSPAN11
